Paper: PMC9481549 (part 7 of 8)
Source: Rummagene, which extracts columns of genes from supplementary tables. Genes are given as human symbols even where the study used another organism, and not in the table's order.

Column: 41598_2022_19958_MOESM1_ESM.xlsx-1_Read_counts_all_RNAs-Synonyms; 41598_2022_19958_MOESM1_ESM.xlsx-7_coding_RNAs_EdgeR_results-Synonyms
Caption: identified RNAs and read counts for each RNA class are provided in Supplementary data **S1**  Supplementary Information 1
Genes (766): AARS1, AARSD1, ABCD2, ABHD16A, ABITRAM, ABRAXAS1, ABRAXAS2, ACADS, ACOT2, ACYP2, ADAR, ADGRA3, ADGRG1, ADGRG6, ADGRL1, ADGRL3, ADPRS, ADSS1, ADSS2, AFG1L, AGAP3, AGO1, AGO2, AGO3, AGO4, AK9, ALG10, ANKRD26, ANO1, ANO7, ANO9, ANPEP, ANTKMT, AP5M1, APOL3, ARAP1, ARFGEF3, ARMCX6, ARSD, ARSL, ASAP1, ASAP2, ASAP3, ASIC1, ATP5F1A, ATP5F1B, ATP5F1C, ATP5F1D, ATP5F1E, ATP5IF1, ATP5MC1, ATP5MC2, ATP5MC3, ATP5ME, ATP5MF, ATP5MG, ATP5MK, ATP5PB, ATP5PD, ATP5PF, ATP5PO, ATPSCKMT, B3GLCT, BABAM2, BAG6, BBOF1, BCL9L, BDNF, BEND4, BICRA, BICRAL, BMAL1, BMI1, BOLA2, BORCS5, BPIFC, BPNT2, BSG, BUD23, C1QTNF12, C3, C4A, CARS1, CASTOR1, CASTOR2, CAVIN1, CAVIN2, CAVIN3, CCDC180, CCDC191, CCL5, CCN1, CCN2, CCNP, CCNQ, CCNT1, CD24, CD46, CDK16, CDK17, CDK19, CELF1, CELF2, CEMIP2, CENPC, CENPU, CEP112, CEP120, CEP126, CEP20, CEP41, CEP43, CEP83, CEP85, CEP89, CEP95, CERS2, CERS5, CERS6, CERT1, CFAP100, CFAP221, CFAP251, CFAP36, CFAP43, CFAP44, CFAP45, CFAP52, CFAP53, CFAP57, CFAP58, CFAP65, CFAP70, CFAP73, CFAP74, CFAP91, CFAP92, CGAS, CHAMP1, CIAO2A, CIAO2B, CIAO3, CIBAR2, CILK1, CIP2A, CIPC, CLEC20A, CLTRN, CMTR1, COA4, COA7, COA8, COLGALT1, COP1, COPG1, COPS9, COQ4, COQ8A, COQ8B, CORO7, COX4I1, COXFA4L3, CPLANE2, CPTP, CRACD, CRACDL, CRACR2A, CRACR2B, CRAMP1, CRPPA, CRYBG2, CSKMT, CSNK1E, CSTB, CTSV, CTTNBP2, CXCL1, CXCL8, CYB5A, CYRIB, CYTH1, DARS1, DCAF12, DCAF13, DCAF7, DCAF8, DDX19B, DDX3Y, DELE1, DENND10, DENND11, DENND2B, DENND5A, DEPTOR, DGCR6, DIPK1A, DMAC1, DMAC2, DMAC2L, DMBT1, DMTN, DNAAF1, DNAAF4, DNAAF5, DNAAF6, DNAI3, DNAI4, DNAI7, DOP1A, DOP1B, DPH6, DRC3, DRC7, DROSHA, DSTYK, DUS2, DUSP18, DYNC2I1, DYNC2I2, DYNLT2B, ECPAS, EEF1AKMT2, EEF2KMT, EIF3C, EIF4G1, EIPR1, ELAPOR1, ELOA, ELOB, ELOC, ELP1, ENTPD1, ENTPD2, ENTR1, EPRS1, ERBB2, ERI2, ERI3, ERICH6, ERO1A, ESRP1, EWSR1, FAF2, FAHD2A, FAM156A, FAM228B, FAM234A, FAM234B, FAM47E, FBH1, FBXO44, FCMR, FCSK, FDX2, FLACC1, FLVCR2, FYB1, GAREM1, GARRE1, GATD1, GBP6, GCN1, GCNT2, GET1, GET3, GFM1, GFUS, GIMAP4, GIMAP7, GJA1, GLB1L3, GLIS2, GNAS, GNS, GOLM2, GON4L, GPAT4, GPHRA, GRAMD2A, GRAMD2B, GSAP, GSTM4, GTF2H2, GUCY1A1, GUCY1B1, GXYLT1, H3-3A, H4C16, HACD1, HACD2, HACD3, HARS1, HBA1, HCAR3, HDHD5, HEXD, HGH1, HINFP, HK2, HMGB1, HNRNPD, HNRNPK, HNRNPLL, HNRNPUL1, HPRT1, HSP90AA1, IARS1, ICE1, ICE2, IFI27L2, IFIT1, IFIT3, IFITM3, IFT22, IGF2, IGFBP1, IGFBP3, IGFBP4, IGFBP5, IGFBP6, IGFBP7, IK, IL11RA, INIP, INO80, INTS11, INTS13, INTS14, INTS6L, IP6K1, IPO5, IQCN, ITGB1, ITPRID2, JADE1, JADE2, JADE3, JCAD, JCHAIN, JPT1, KARS1, KAT2B, KAT6A, KAT6B, KAT7, KAT8, KATNIP, KBTBD12, KCNA2, KDM2A, KDM2B, KDM3A, KDM4C, KDM7A, KDM8, KHDC4, KIRREL1, KIZ, KLF11, KLHL42, KLRD1, KMT2E, KMT5A, KMT5B, KMT5C, KRABD4, LARS1, LCLAT1, LGALS1, LGALS3, LGALS9C, LGTN, LINS1, LMNTD1, LNPK, LPCAT3, LRATD1, LRATD2, LRRC75A, LRRC9, LRRIQ3, LTF, LTO1, LUC7L2, MACO1, MACROH2A1, MAGED4, MAP3K19, MARCHF1, MARCHF2, MARCHF5, MARCHF6, MARCHF7, MARCHF8, MARCHF9, MARF1, MCU, MDP1, MEAK7, MESD, METTL16, MFSD2A, MIA2, MIA3, MICOS10, MICU2, MIDEAS, MIEF1, MIEF2, MIF, MINDY1, MINDY2, MINDY3, MINDY4, MINK1, MMUT, MOB4, MOSMO, MRE11, MRPS17, MRTFA, MRTFB, MSMO1, MSRB1, MTAP, MTARC2, MTERF1, MTERF2, MTERF3, MTERF4, MTHFS, MTREX, MTSS2, MX1, MYL12B, MYOF, NAA15, NAA16, NAA35, NAA38, NACC1, NACC2, NAMPT, NAPRT, NARS1, NAT1, NCEH1, NDC1, NDUFC2, NELFCD, NEMF, NEMP1, NEMP2, NEURL1, NFKBIZ, NIBAN1, NIBAN2, NIFK, NIPAL3, NIPSNAP2, NOCT, NOP14, NOP53, NOS1AP, NRDC, NSD2, NSD3, NT5C3A, NTAQ1, NUP42, NUP58, OBI1, OGA, ORC2, ORC4, ORC5, OTULIN, OTULINL, P3H1, P3H4, PACC1, PARP10, PAXBP1, PBX4, PCDHGB7, PHETA1, PHETA2, PHF11, PHLPP2, PHYH, PHYKPL, PIK3R3, PIP4P1, PKM, PLA2G10, PLAAT2, PLAAT4, PLAC8, PLEKHM3, PLEKHO2, PLPBP, PLPP1, PLPP2, PLPP3, PLPP5, PNISR, PNMA8A, PNP, POGLUT1, POGLUT2, POGLUT3, POLR1F, POLR1H, POLR2M, PPIP5K2, PPP2CA, PPP4R3A, PPP4R3B, PPP6R2, PPP6R3, PPT2, PRELID3A, PRELID3B, PREX2, PRIMPOL, PRKN, PRMT9, PRODH, PRORP, PRRC2C, PRXL2A, PRXL2C, PSME3IP1, PSMG2, PTBP3, PUDP, PUM3, PVR, PXYLP1, PYCR3, PYM1, RAB29, RAD1, RAD51B, RALGAPA1, RARRES1, RARS1, RASA4, RASAL2, RBM14, RBSN, RELCH, RESF1, RETREG1, RETREG2, RETREG3, RFLNA, RFX7, RIC1, RIOX2, RIPOR1, RIPOR2, RNFT1, RO60, RPL17, RPL41, RPS17, RPS4X, RRP7A, RSPH10B, RSPH14, RSPH4A, RTCA, RTF2, RTL5, RTL6, RUBCN, RXYLT1, S100A6, SARAF, SAXO2, SCAF4, SDHAF3, SELENOK, SELENOM, SELENOO, SELENOP, SELENOT, SELENOW, SERPINB2, SERPINB4, SFSWAP, SGF29, SGK3, SHLD2, SHTN1, SIK2, SINHCAF, SIRPA, SLC28A3, SLC2A1, SLC49A3, SLC49A4, SLC66A2, SLC66A3, SLC68A1, SLC71A1, SLC71A2, SLC8B1, SLC9B2, SLCO2B1, SLF1, SLF2, SLPI, SLX4, SMAD9, SMIM11, SMN1, SNRNP200, SNU13, SNX33, SOD2, SP100, SPART, SPECC1, SPICE1, SQOR, SREK1, SRSF6, SRSF7, STIMATE, STING1, STK26, STN1, SUGP2, SULT1A1, SUN1, SUSD6, SVBP, SYF2, SYNRG, TAB2, TAF1A, TANGO6, TARS1, TARS3, TASOR, TASOR2, TBC1D31, TCAF2, TENM4, TENT2, TENT4B, TENT5A, TENT5B, TENT5C, TGFBR1, TIMP1, TIMP3, TKFC, TLCD3A, TLCD4, TLCD5, TLE1, TLE5, TLNRD1, TMEM131L, TMEM14C, TMEM94, TMSB4X, TMX3, TNFRSF1A, TNFSF10, TNFSF12, TNS2, TOGARAM1, TOGARAM2, TPD52, TRIM39, TRMT13, TUBA1B, TUBA1C, TUBB2B, TUBB4B, TUT4, TUT7, TVP23B, TYW1, U2SURP, UBC, UBE2E2, UBXN2A, UFD1, UGGT1, UQCC2, URGCP, USF3, UTP25, UTP4, VARS1, VCPKMT, VEGFA, VIPAS39, VIRMA, VPS26C, VPS50, VWA5A, WAPL, WARS1, WASHC1, WASHC3, WASHC4, WASHC5, WDR45B, WHAMM, WNK1, XDH, YAE1, YARS1, YJU2, ZBTB14, ZBTB18, ZBTB21, ZDHHC11, ZEB1, ZFC3H1, ZFP3, ZFP30, ZNF106, ZNF227, ZNF25, ZNF264, ZNF266, ZNF300, ZNF322, ZNF329, ZNF347, ZNF350, ZNF37A, ZNF383, ZNF397, ZNF418, ZNF419, ZNF420, ZNF426, ZNF432, ZNF470, ZNF529, ZNF530, ZNF560, ZNF564, ZNF568, ZNF577, ZNF658, ZNF709, ZNF717, ZNF77, ZNF782, ZNF805, ZNF846, ZNF879, ZNF91, ZNRD2, ZPR1, ZSCAN25, ZUP1

Column: 41598_2022_19958_MOESM1_ESM.xlsx-3_All_RNAs_C13vsC10_FDR_5-Eca_Gene_symbol
Caption: identified RNAs and read counts for each RNA class are provided in Supplementary data **S1**  Supplementary Information 1
Genes (1129): A4GALT, ABCA2, ABCA3, ABHD13, ABHD14A, ABHD17C, ABO, ACADM, ACKR4, ACSL4, ACSS1, ACVR2A, ADAM10, ADAM15, ADAMTS1, ADAMTS14, ADAMTSL1, ADAMTSL5, ADAP1, ADARB1, ADCY6, ADCY9, ADGRL1, AGAP1, AGO3, AGPAT2, AGPAT5, AGPS, AGTRAP, AKNA, AKR1C3, ALDH1L1, ALDH3B1, ALDOB, ALPK3, ALS2CL, AMACR, AMIGO3, AMN, ANGEL2, ANGPTL2, ANKMY1, ANKRD11, ANKRD13D, ANKRD28, ANKS3, ANO8, ANO9, ANXA3, AOX1, AP2A1, AP5Z1, APOA1, APOBR, AQP1, ARAP1, ARHGAP27, ARHGAP30, ARHGAP39, ARHGAP4, ARHGAP42, ARHGAP45, ARHGEF1, ARHGEF10L, ARHGEF11, ARHGEF15, ARID3A, ARID5A, ARL4C, ARL5A, ARMC12, ARMC9, ARRDC1, ASAP3, ASCC2, ASL, ASPH, ATF7IP2, ATG9B, ATP10B, ATP11C, ATP13A3, ATP1B1, ATP2C2, ATP6V0A4, ATP7B, ATXN3, AUTS2, BAD, BAG4, BAHD1, BBOX1, BBS1, BCAR1, BCAR3, BCAS1, BCL2L11, BLZF1, BNIP3, BORCS7, BRCA2, BRIP1, BRIX1, BSPRY, BTBD3, BTBD6, BTBD9, C1GALT1, C1GALT1C1, C1QA, C1QC, C2CD2L, CABIN1, CABLES1, CAMK2N1, CAMTA2, CANT1, CAPN1, CAPN10, CAPN5, CARD11, CARD14, CARM1, CASP2, CATSPERG, CAV1, CAV2, CBX3, CBX7, CC2D1B, CCDC117, CCDC13, CCDC157, CCDC17, CCDC187, CCDC190, CCDC40, CCDC78, CCDC90B, CCL28, CCM2, CCNC, CCNDBP1, CD200, CD4, CD82, CDC25B, CDC50B, CDH23, CDHR4, CDK18, CDK5RAP2, CEBPB, CEBPD, CEP164, CEP170B, CERK, CERS6, CES2, CES3, CFAP100, CFAP157, CFAP45, CFAP46, CFAP57, CFAP65, CFAP73, CFAP74, CFAP92, CFAP99, CFB, CFL2, CFP, CGGBP1, CGRRF1, CHGA, CHIC1, CHIT1, CHORDC1, CHRDL1, CIC, CIITA, CITED4, CLBA1, CLCF1, CLCN7, CLDND1, CLEC20A, CLIC4, CLIC5, CLK1, CLPB, CLSTN1, CMTR2, CNN2, CNOT12, CNOT2, CNOT6, CNST, CNTRL, COG1, COL17A1, COL22A1, COMMD6, COPS2, CORO1A, CORO2A, CP, CPLANE2, CPSF1, CRB2, CRIM1, CRLS1, CROCC, CROCC2, CRTC1, CRTC2, CSF1, CSF1R, CSF2RB, CTH, CTSE, CTSZ, CUL4B, CUL5, CUL9, CUX1, CXADR, CXCR2, CXCR4, CYCS, CYP26A1, CYTH4, D2HGDH, DAB2, DACT1, DARS1, DBT, DCHS1, DCLK1, DCUN1D1, DDX11, DDX23, DDX52, DEF8, DEFB1, DENND1A, DENND1C, DENND2B, DENND3, DENND4B, DENND6A, DGKQ, DGKZ, DHX38, DHX58, DIPK1A, DLEC1, DLG5, DNAAF1, DNAAF3, DNAAF5, DNAH1, DNAH10, DNAH2, DNAH3, DNAH9, DNAI1, DNAI2, DNM2, DPY19L4, DPYSL5, DR1, DRAXIN, DRC10, DRC11, DRC4, DRC5, DRC7, DSCAML1, DTD2, DTX2, DUOX1, DUOXA1, DUSP9, DYNC2I1, DYNLT3, DZIP1L, ECM2, EEF2K, EEF2KMT, EFHC2, EFHD2, EFNA5, EFR3B, EGF, EHBP1L1, EHD1, EHD4, EIF1AX, EIF1B, ELMOD3, ELOVL2, ELOVL6, ELOVL7, EML1, ENDOD1, ENG, ENGASE, ENTPD2, ENTREP1, ENY2, EPB41, EPHB6, ERCC8, ERI1, ERRFI1, ESRRA, ETAA1, ETNK1, EVI5L, F3, F5, FADS1, FADS2, FADS6, FAM107A, FAM13A, FAM167A, FAM193B, FAM229A, FAM3C, FAM78A, FANCD2, FANCL, FANCM, FASTKD1, FBF1, FBRS, FBXL16, FBXO10, FBXO30, FBXO32, FBXO6, FCAMR, FER1L6, FERMT3, FES, FGD2, FGD3, FGF12, FGF7, FGFR3, FHAD1, FHL1, FIGNL1, FKBP14, FKBP3, FLII, FLVCR1, FMNL1, FNDC1, FNDC3B, FOXJ1, FOXO4, FPGS, FRAS1, FREM1, FSCN1, FURIN, FXYD4, FZD5, GAB2, GABRP, GADD45A, GAK, GALNS, GALNT1, GALNT11, GALNT3, GALNT4, GALNT6, GAS2L2, GAS7, GATA2, GBGT1, GDPD5, GGT7, GLB1L2, GMFB, GMIP, GMNN, GORAB, GPAT3, GPR108, GPR162, GPR176, GPR35, GPRC5B, GPRC5C, GPRIN3, GPSM1, GPT2, GPX7, GRK5, GRN, GRPEL2, GRXCR2, GSN, GTF3C1, GULP1, GYS1, H4C1, H6PD, HACL2, HELZ2, HES1, HEXB, HEY1, HIF3A, HIVEP3, HMGB3, HNRNPH1, HOXA5, HPF1, HPS1, HRCT1, HS6ST1, HSD11B1L, HSD11B2, HSPA13, HUNK, HYDIN, HYOU1, ICE2, ICOSLG, IDH2, IDUA, IFI30, IFT122, IFT140, IGFBP1, IGFBP6, IKBKB, IL17RA, IL17RE, IL18R1, IL27RA, IL2RB, IL4R, INPP5D, INPP5E, INPPL1, INSIG2, INTS8, IPMK, IPO13, IQCE, IQCN, IQSEC2, IRAK1, IRAK2, IRAK3, ISM2, ITGA2B, ITGB2, ITGB5, ITPR3, JADE2, JAG2, JAK2, JAK3, JDP2, JRK, KATNB1, KATNIP, KAZALD1, KCNAB2, KCNJ15, KCNK6, KCNMA1, KCNN3, KCTD1, KCTD17, KDM5C, KDM6B, KIAA0930, KIAA1671, KIAA2012, KIF17, KIF19, KIF21B, KIF24, KIF26B, KLHL15, KLHL28, KLHL42, KLHL8, KMT2B, KMT2D, KNDC1, KPNA5, KRABD3, KREMEN1, KRT35, KRT36, KSR1, L3MBTL2, LAMB1, LAMB2, LCN15, LDHD, LENEP, LENG8, LGALS3BP, LHFPL2, LIF, LIG3, LIME1, LIN9, LIPT1, LKAAEAR1, LLGL2, LONP1, LPAR3, LPCAT1, LRG1, LRP8, LRRC10B, LRRC23, LRRC40, LRRC43, LRRC45, LRRC46, LRRC56, LRRC71, LRRC73, LRRC8B, LSM5, MAB21L4, MALSU1, MALT1, MAN2A2, MAN2B1, MANEA, MAP1A, MAP1B, MAP2K2, MAP3K10, MAP3K21, MAP4K2, MAPK15, MAPKAPK3, MAPKBP1, MARCHF5, MARK2, MARK4, MAST2, MAST3, MATN2, MAVS, MB21D2, MBP, MCTS1, MCUB, MDK, MEMO1, MEX3A, MGAT4B, MICAL1, MICAL2, MICALL2, MIS18BP1, MLLT6, MLPH, MLXIP, MMD, MME, MOB1B, MOB3A, MORC4, MORN1, MPC1, MPC2, MROH1, MRPL3, MRPL50, MRPS28, MSL2, MTBP, MTF2, MUC5B, MUC6, MVP, MX2, MYBPC2, MYH14, MYO18A, MYO1F, MYO1G, MYO3B, MYO9B, MZF1, MZT1, N4BP3, NACC2, NAE1, NALF2, NAV1, NAV2, NCAPG, NCKAP5L, NCOR2, NDRG4, NECTIN3, NEDD9, NEURL1B, NF2, NFE2L1, NFIC, NFIX, NFKBIA, NHLRC4, NIBAN2, NIP7, NOL4L, NOS3, NPHP4, NR1H3, NR4A1, NRBP2, NREP, NSG1, NTAQ1, NUAK2, NUP210, NUP35, OARD1, OAS1, OAS3, ODAD1, ODAD3, ODF2, OGDHL, OLFML2A, OPN4, ORAI2, OS9, OSBPL5, OSGEPL1, OTOA, OTUD6B, PAFAH1B2, PAICS, PAIP1, PAK6, PANK3, PANX2, PAQR4, PAQR5, PARM1, PARP1, PASK, PAWR, PAX2, PC, PCBD2, PCNP, PDE4D, PDE5A, PDIA5, PDK4, PDLIM2, PDLIM5, PDLIM7, PDZD2, PDZK1IP1, PECR, PELI2, PEX6, PFDN4, PFKP, PGGHG, PGPEP1, PHAX, PHF6, PHLDB2, PHTF2, PHYHD1, PHYHIPL, PIEZO1, PIGR, PIK3CD, PIM3, PIP5K1C, PITHD1, PITPNB, PITPNM2, PKP1, PLA2G4F, PLCB2, PLCH2, PLD1, PLD4, PLEKHA6, PLEKHM1, PLIN4, PLIN5, PLK3, PLOD3, PLPP1, PLPPR2, PLPPR3, PLS3, PLVAP, PLXNA2, PM20D1, PML, PNKD, PNPLA6, PNPLA7, POC1B, PODN, POGLUT1, POLI, POM121C, POR, PPARD, PPARGC1A, PPAT, PPM1F, PPP1R15A, PPP1R16A, PPP1R16B, PPP1R18, PPP1R37, PPP3CB, PPP4R2, PPP4R4, PPP6R1, PRDX6, PRELID3B, PREX1, PREX2, PRKCD, PRKD2, PROM2, PRR12, PRR29, PRRG1, PSCA, PSMC6, PTBP2, PTGER2, PTK2B, PTPN6, PTPRD, PTPRU, PWWP2B, PYGO1, RAB11FIP4, RAB27A, RAB36, RAB43, RAB8B, RABL6, RAD51C, RAD9A, RALGPS2, RAP1A, RAP1GAP, RAPGEF1, RAPGEF3, RARA, RARG, RASAL3, RASSF2, RASSF3, RASSF9, RBBP7, RBM18, RBM22, RBP4, RBPJ, RCN2, REEP3, REXO2, RFLNB, RFX2, RGS3, RGS9, RGS9BP, RHOBTB2, RHOT1, RHPN1, RIBC2, RILPL2, RIMKLB, RIN3, RMI1, RNF144A, RNF157, RNF2, RNF223, RNF40, RO60, ROGDI, RPA1, RPF1, RPS6KA1, RRBP1, RSL24D1, RSPH3, RTL5, RTN4RL1, RUNX3, RXRA, RYR3, S100G, S1PR2, SAFB2, SAMD11, SAMD4B, SAMD8, SARM1, SAXO2, SAXO4, SAXO6, SBF1, SBNO2, SCAMP1, SCARA3, SCARB1, SCNN1A, SCRIB, SDC1, SDK1, SELENOO, SEMA3C, SEMA4A, SEMA4B, SENP7, SEPTIN9, SERPINB11, SFXN5, SGMS2, SH2B3, SH2D3C, SH3BP1, SH3GLB2, SH3PXD2B, SH3RF2, SHANK2, SHF, SHMT1, SHROOM1, SHROOM3, SIAH1, SIDT1, SINHCAF, SIPA1, SIPA1L3, SIRT1, SIX1, SKIL, SLC12A7, SLC15A3, SLC16A9, SLC22A23, SLC24A4, SLC25A26, SLC25A29, SLC25A36, SLC25A46, SLC27A1, SLC35D2, SLC38A1, SLC38A10, SLC38A2, SLC39A10, SLC3A1, SLC40A1, SLC41A1, SLC43A2, SLC44A2, SLC49A3, SLC4A2, SLC4A8, SLC5A6, SLC6A6, SLC7A8, SLC9A1, SLC9A4, SLCO2B1, SLCO4A1, SLITRK4, SLX4, SMAP2, SMARCA1, SMIM13, SMIM3, SMPD3, SMTNL2, SNRPB2, SNX29, SNX33, SOCS3, SOCS4, SOSTDC1, SOWAHB, SPIRE1, SPOPL, SPOUT1, SPP1, SPPL2A, SPPL2B, SPRY2, SPTB, SRCIN1, SREBF1, SRGAP2, SRP9, SRSF10, SRSF3, SSB, SSC5D, ST3GAL1, ST3GAL3, ST3GAL4, ST6GALNAC6, STAT2, STAT5A, STAT6, STEAP3, STK10, STK39, STX11, SUCO, SUGCT, SUGP2, SULF2, SUSD1, SUSD6, SUV39H2, SWAP70, SYNE1, SYNGAP1, SYNJ2, SYPL1, SYTL1, SZT2, TAF1B, TAP1, TATDN2, TBC1D16, TBC1D2, TBC1D22A, TCF7, TCIRG1, TDRD3, TEAD3, TECPR1, TEF, TENM4, TERF1, TES, TFAM, TFCP2L1, TFEB, TFPI2, THOC7, THOP1, THRA, THSD4, THUMPD3, TIA1, TICAM1, TIMM9, TIMP3, TIPE1, TKT, TLE2, TLL1, TLL2, TLN1, TLR3, TMBIM1, TMC4, TMC6, TMCC2, TMCO4, TMED5, TMEM167A, TMEM170A, TMEM175, TMEM184B, TMEM213, TMEM229A, TMEM229B, TMEM259, TMEM263, TMEM33, TMEM63B, TMPO, TMPRSS6, TMSB10, TMSB15B, TNFAIP8, TNFRSF12A, TNFRSF1B, TNFSF14, TNIP1, TNK2, TNS1, TOGARAM2, TOM1L2, TOR3A, TP73, TPCN1, TPPP, TPRN, TRAF1, TRAF3, TRIB2, TRIM14, TRIM26, TRIM8, TRIOBP, TRIQK, TRMT10A, TRMT6, TRPV4, TSNAX, TSPAN11, TSPAN6, TSPAN9, TSPOAP1, TTC16, TTC21A, TTC34, TTLL10, TTLL6, TTLL9, TTN, TXLNA, TYK2, TYSND1, UBA6, UBE2B, UBE2D1, UBE2N, UBN1, URI1, USP19, USP43, USP54, UVSSA, VAC14, VASH1, VBP1, VCAN, VLDLR, VNN2, VPS26A, VSIR, VWA3A, WDFY4, WDR31, WDR38, WDR81, WDR89, WFS1, WHAMM, WIPF3, WNK2, WNT5A, WNT9A, WWC1, XIRP1, XPC, XPOT, XRRA1, XYLT1, YIPF2, ZBED5, ZBP1, ZBTB10, ZBTB40, ZCCHC10, ZDHHC1, ZDHHC2, ZDHHC8, ZER1, ZFP1, ZFP36, ZFP92, ZHX3, ZMYM1, ZMYM5, ZNF146, ZNF185, ZNF189, ZNF205, ZNF280B, ZNF280C, ZNF280D, ZNF282, ZNF286A, ZNF333, ZNF341, ZNF354A, ZNF367, ZNF385A, ZNF507, ZNF512B, ZNF654, ZNF697, ZNF699, ZNF710, ZNF711, ZNF713, ZNF746, ZNF750, ZNF770, ZNF777, ZNF780A, ZNRF1, ZRANB2, ZSWIM8

Column: 41598_2022_19958_MOESM1_ESM.xlsx-3_All_RNAs_C13vsC10_FDR_5-Synonyms
Caption: identified RNAs and read counts for each RNA class are provided in Supplementary data **S1**  Supplementary Information 1
Genes (74): ACOT2, ADGRL1, AGO3, ALG10, ANO9, ARAP1, ASAP3, BCL9L, BMI1, CERS6, CFAP100, CFAP45, CFAP57, CFAP65, CFAP73, CFAP74, CFAP92, CLEC20A, CORO7, CPLANE2, DARS1, DENND2B, DIPK1A, DMBT1, DNAAF1, DNAAF5, DRC7, DYNC2I1, EEF2KMT, ENTPD2, GCNT2, GLB1L3, ICE2, IGFBP1, IGFBP6, IQCN, JADE2, KATNIP, KLHL42, MARCHF5, MRPS17, NACC2, NAT1, NIBAN2, NTAQ1, PARP10, PLPP1, POGLUT1, PRELID3B, PREX2, PRODH, RO60, RSPH10B, RTL5, SELENOO, SINHCAF, SLC49A3, SLCO2B1, SLPI, SLX4, SNX33, SUGP2, SUSD6, TENM4, TIMP3, TOGARAM2, WHAMM, XDH, ZDHHC11, ZNF300, ZNF420, ZNF529, ZNF560, ZNF879

Column: 41598_2022_19958_MOESM1_ESM.xlsx-3_All_RNAs_C13vsC10_FDR_5-Hsa_Gene_symbol
Caption: identified RNAs and read counts for each RNA class are provided in Supplementary data **S1**  Supplementary Information 1
Genes (1215): A4GALT, ABCA2, ABCA3, ABHD13, ABHD14A, ABHD17C, ABO, ACADM, ACKR4, ACOT1, ACSL4, ACSM1, ACSS1, ACVR2A, ADAM10, ADAM15, ADAMTS1, ADAMTS14, ADAMTSL1, ADAMTSL5, ADAP1, ADARB1, ADCY6, ADCY9, ADGRL1, AGAP1, AGO3, AGPAT2, AGPAT5, AGPS, AGTRAP, AKNA, AKR1C1, AKR1C4, ALDH1L1, ALDH3B1, ALDOB, ALG10, ALPK3, ALS2CL, AMACR, AMIGO3, AMN, ANGEL2, ANGPTL2, ANKMY1, ANKRD11, ANKRD13D, ANKRD28, ANKS3, ANO7, ANO8, ANO9, ANPEP, ANXA3, AOX1, AP2A1, AP5Z1, APOA1, APOBR, AQP1, ARAP1, ARHGAP27, ARHGAP30, ARHGAP39, ARHGAP4, ARHGAP42, ARHGAP45, ARHGEF1, ARHGEF10L, ARHGEF11, ARHGEF15, ARID3A, ARID5A, ARL4C, ARL5A, ARMC12, ARMC9, ARRDC1, ASAP3, ASCC2, ASL, ASPH, ATF7IP2, ATG9B, ATP10B, ATP11C, ATP13A3, ATP1B1, ATP2C2, ATP6V0A4, ATP7B, ATXN3, AUTS2, BAD, BAG4, BAHD1, BBOX1, BBS1, BCAR1, BCAR3, BCAS1, BCL2L11, BCL9L, BLZF1, BMI1, BNIP3, BORCS7, BRCA2, BRIP1, BRIX1, BSPRY, BTBD3, BTBD6, BTBD9, C15orf62, C16orf46, C16orf54, C16orf89, C16orf96, C18orf21, C19orf47, C1GALT1, C1GALT1C1, C1QA, C1QC, C2CD2L, C2orf69, C2orf76, C2orf81, C5orf24, C6orf132, C6orf52, C7orf57, C9orf40, CABIN1, CABLES1, CAMK2N1, CAMTA2, CANT1, CAPN1, CAPN10, CAPN5, CARD11, CARD14, CARM1, CASP2, CATSPERG, CAV1, CAV2, CBX3, CBX7, CC2D1B, CCDC117, CCDC13, CCDC157, CCDC17, CCDC180, CCDC187, CCDC190, CCDC40, CCDC78, CCDC90B, CCL28, CCM2, CCNC, CCNDBP1, CD1A, CD200, CD4, CD82, CDC25B, CDC50B, CDH23, CDHR4, CDK18, CDK5RAP2, CDX1, CEBPB, CEBPD, CEP164, CEP170B, CERK, CERS6, CES1, CES2, CES3, CFAP100, CFAP157, CFAP45, CFAP46, CFAP57, CFAP65, CFAP73, CFAP74, CFAP92, CFAP99, CFB, CFL2, CFP, CGGBP1, CGRRF1, CHGA, CHIC1, CHIT1, CHORDC1, CHRDL1, CIC, CIITA, CIMIP5, CITED4, CKMT1A, CLBA1, CLCF1, CLCN7, CLDND1, CLEC20A, CLIC4, CLIC5, CLK1, CLPB, CLSTN1, CMTR2, CNN2, CNOT12, CNOT2, CNOT6, CNST, CNTRL, COG1, COL17A1, COL22A1, COMMD6, COPS2, CORO1A, CORO2A, CORO7, CP, CPLANE2, CPSF1, CRB2, CRIM1, CRLS1, CROCC, CROCC2, CRTC1, CRTC2, CSF1, CSF1R, CSF2RB, CTH, CTSE, CTSZ, CTTN, CUL4B, CUL5, CUL9, CUX1, CXADR, CXCR2, CXCR4, CYCS, CYP26A1, CYP4A11, CYP4F3, CYTH4, D2HGDH, DAB2, DACT1, DARS1, DBT, DCHS1, DCLK1, DCUN1D1, DDX11, DDX23, DDX52, DEF8, DEFB1, DENND1A, DENND1C, DENND2B, DENND3, DENND4B, DENND6A, DGKQ, DGKZ, DHX38, DHX58, DIPK1A, DLEC1, DLG5, DMBT1, DNAAF1, DNAAF3, DNAAF5, DNAAF8, DNAH1, DNAH10, DNAH2, DNAH3, DNAH9, DNAI1, DNAI2, DNM2, DPY19L4, DPYSL5, DR1, DRAXIN, DRC10, DRC11, DRC4, DRC5, DRC7, DSCAML1, DTD2, DTX2, DUOX1, DUOXA1, DUSP9, DYNC2I1, DYNLT3, DZIP1L, ECM2, EEF2K, EEF2KMT, EFHC2, EFHD2, EFNA5, EFR3B, EGF, EHBP1L1, EHD1, EHD4, EIF1AX, EIF1B, ELMOD3, ELOVL2, ELOVL6, ELOVL7, EML1, ENDOD1, ENG, ENGASE, ENPP3, ENTPD2, ENTREP1, ENY2, EP400, EPB41, EPCIP, EPHB6, ERCC8, ERI1, ERRFI1, ESRRA, ETAA1, ETNK1, EVI5L, F3, F5, FADS1, FADS2, FADS6, FAM107A, FAM13A, FAM167A, FAM193B, FAM229A, FAM3C, FAM78A, FANCD2, FANCL, FANCM, FASTKD1, FBF1, FBRS, FBXL16, FBXO10, FBXO30, FBXO32, FBXO6, FCAMR, FCER1G, FER1L6, FERMT3, FES, FGD2, FGD3, FGF12, FGF7, FGFR3, FHAD1, FHL1, FIGNL1, FKBP14, FKBP3, FLII, FLVCR1, FMNL1, FNDC1, FNDC3B, FOXJ1, FOXO4, FPGS, FRAS1, FREM1, FSCN1, FURIN, FUT2, FXYD4, FZD5, GAB2, GABRP, GADD45A, GAK, GALNS, GALNT1, GALNT11, GALNT3, GALNT4, GALNT6, GAS2L2, GAS7, GATA2, GBGT1, GCNT2, GDPD5, GGT7, GLB1L2, GMFB, GMIP, GMNN, GORAB, GPAT3, GPR108, GPR162, GPR176, GPR35, GPRC5B, GPRC5C, GPRIN3, GPSM1, GPT2, GPX7, GRK5, GRN, GRPEL2, GRXCR2, GSN, GTF3C1, GULP1, GYS1, H4C1, H6PD, HACL2, HELZ2, HES1, HEXB, HEY1, HIF3A, HIVEP3, HLA-A, HLA-B, HLA-DQA1, HLA-G, HMGB3, HNRNPA1, HNRNPH1, HOXA5, HPF1, HPS1, HRCT1, HS6ST1, HSD11B1L, HSD11B2, HSPA13, HUNK, HYDIN, HYOU1, ICE2, ICOSLG, IDH2, IDUA, IFI30, IFT122, IFT140, IGFBP1, IGFBP6, IKBKB, IL17RA, IL17RE, IL18R1, IL27RA, IL2RB, IL4R, INPP5D, INPP5E, INPPL1, INSIG2, INTS8, IPMK, IPO13, IQCE, IQCN, IQSEC2, IRAK1, IRAK2, IRAK3, IRS1, ISM2, ITGA2B, ITGB2, ITGB5, ITPR3, JADE2, JAG2, JAK2, JAK3, JDP2, JRK, KATNB1, KATNIP, KAZALD1, KBTBD11, KCNAB2, KCNJ15, KCNK6, KCNMA1, KCNN3, KCTD1, KCTD17, KDM5C, KDM6B, KIAA0930, KIAA1671, KIAA2012, KIF17, KIF19, KIF21B, KIF24, KIF26B, KLHL15, KLHL28, KLHL42, KLHL8, KLK1, KMT2B, KMT2D, KNDC1, KPNA5, KRABD3, KREMEN1, KRT35, KRT36, KSR1, L3MBTL2, LAMB1, LAMB2, LCN1, LCN15, LDHD, LENEP, LENG8, LGALS3BP, LHFPL2, LIF, LIG3, LIME1, LIN9, LIPT1, LKAAEAR1, LLGL2, LOC100129098, LOC105375434, LONP1, LPAR3, LPCAT1, LRG1, LRP8, LRRC10B, LRRC23, LRRC40, LRRC43, LRRC45, LRRC46, LRRC56, LRRC71, LRRC73, LRRC8B, LSM5, LY6H, MAB21L4, MALSU1, MALT1, MAN2A2, MAN2B1, MANEA, MAP1A, MAP1B, MAP2K2, MAP3K10, MAP3K21, MAP4K2, MAPK15, MAPKAPK3, MAPKBP1, MARCHF5, MARK2, MARK4, MAST2, MAST3, MATN2, MAVS, MB21D2, MBP, MCTS1, MCUB, MDK, MEMO1, MEX3A, MGAT4B, MICAL1, MICAL2, MICALL2, MIS18BP1, MLLT6, MLPH, MLXIP, MMD, MME, MOB1B, MOB3A, MORC4, MORN1, MPC1, MPC2, MROH1, MRPL3, MRPL50, MRPS28, MSL2, MTBP, MTF2, MUC2, MUC3A, MUC5B, MUC6, MVP, MX2, MYBPC2, MYH14, MYO18A, MYO1F, MYO1G, MYO3B, MYO9B, MZF1, MZT1, N4BP3, NACC2, NAE1, NALF2, NAT1, NAV1, NAV2, NCAPG, NCKAP5L, NCOR2, NDRG4, NECTIN3, NEDD9, NEURL1B, NF2, NFE2L1, NFIC, NFIX, NFKBIA, NHLRC4, NIBAN2, NIP7, NIPSNAP3B, NOL4L, NOS3, NPHP4, NR1H3, NR4A1, NRBP2, NREP, NSG1, NTAQ1, NUAK2, NUP210, NUP35, OARD1, OAS1, OAS3, ODAD1, ODAD3, ODF2, OGDHL, OLFML2A, OPN4, ORAI2, OS9, OSBPL5, OSGEPL1, OTOA, OTUD6B, PAFAH1B2, PAICS, PAIP1, PAK6, PANK3, PANX2, PAQR4, PAQR5, PARM1, PARP1, PARP10, PASK, PAWR, PAX2, PC, PCBD2, PCNP, PCTP, PDE4D, PDE5A, PDIA5, PDK4, PDLIM2, PDLIM5, PDLIM7, PDZD2, PDZK1IP1, PECR, PELI2, PEX6, PFDN4, PFKP, PGGHG, PGPEP1, PHAX, PHF6, PHLDB2, PHTF2, PHYHD1, PHYHIPL, PIEZO1, PIGR, PIK3CD, PIM3, PIP5K1C, PITHD1, PITPNB, PITPNM2, PKP1, PLA2G4F, PLCB2, PLCH2, PLD1, PLD4, PLEKHA6, PLEKHM1, PLIN4, PLIN5, PLK3, PLOD3, PLPP1, PLPPR2, PLPPR3, PLS3, PLVAP, PLXNA2, PM20D1, PML, PNKD, PNPLA6, PNPLA7, POC1B, PODN, POGLUT1, POLI, POM121C, POR, PPARD, PPARGC1A, PPAT, PPM1F, PPP1R15A, PPP1R16A, PPP1R16B, PPP1R18, PPP1R37, PPP3CB, PPP4R2, PPP4R4, PPP6R1, PRDX6, PRELID3B, PREX1, PREX2, PRKCD, PRKD2, PRMT2IP, PROM2, PRR12, PRR29, PRR33, PRRG1, PSCA, PSMC6, PSMG2, PTBP2, PTGER2, PTK2B, PTPN6, PTPRD, PTPRU, PWWP2B, PYGO1, QNG1, RAB11FIP4, RAB27A, RAB36, RAB43, RAB8B, RABL6, RAD51C, RAD9A, RALGDS, RALGPS2, RAP1A, RAP1GAP, RAPGEF1, RAPGEF3, RARA, RARG, RASAL3, RASSF2, RASSF3, RASSF9, RBBP7, RBM18, RBM22, RBP4, RBPJ, RCN2, REEP3, REXO2, RFLNB, RFX2, RGS3, RGS9, RGS9BP, RHOBTB2, RHOT1, RHPN1, RIBC2, RILPL2, RIMKLB, RIN3, RMI1, RNF144A, RNF157, RNF2, RNF220, RNF223, RNF40, RO60, ROGDI, RPA1, RPF1, RPL7A, RPS6KA1, RRBP1, RSL24D1, RSPH10B, RSPH3, RTL5, RTN4RL1, RUNX3, RXRA, RYR3, S100G, S1PR2, SAA2, SAFB2, SAMD11, SAMD4B, SAMD8, SARM1, SAXO2, SAXO4, SAXO6, SBF1, SBNO2, SCAMP1, SCARA3, SCARB1, SCNN1A, SCRIB, SDC1, SDK1, SELENOO, SEMA3C, SEMA4A, SEMA4B, SENP7, SEPTIN9, SERPINA1, SERPINB11, SFXN5, SGMS2, SH2B3, SH2D3C, SH3BP1, SH3GLB2, SH3PXD2B, SH3RF2, SHANK2, SHF, SHMT1, SHROOM1, SHROOM3, SIAH1, SIDT1, SINHCAF, SIPA1, SIPA1L3, SIRT1, SIX1, SKIL, SLC12A7, SLC15A3, SLC16A9, SLC19A3, SLC22A23, SLC24A4, SLC25A26, SLC25A29, SLC25A36, SLC25A46, SLC27A1, SLC35D2, SLC38A1, SLC38A10, SLC38A2, SLC39A10, SLC3A1, SLC40A1, SLC41A1, SLC43A2, SLC44A2, SLC49A3, SLC4A2, SLC4A8, SLC5A6, SLC6A6, SLC7A4, SLC7A8, SLC9A1, SLC9A4, SLCO2B1, SLCO4A1, SLITRK4, SLPI, SLX4, SMAP2, SMARCA1, SMIM10L2A, SMIM13, SMIM3, SMPD3, SMTNL2, SNRPB2, SNX29, SNX33, SOCS3, SOCS4, SOSTDC1, SOWAHB, SPIRE1, SPOPL, SPOUT1, SPP1, SPPL2A, SPPL2B, SPRY2, SPTB, SRCIN1, SREBF1, SRGAP2, SRP9, SRSF10, SRSF3, SSB, SSC5D, ST3GAL1, ST3GAL3, ST3GAL4, ST6GALNAC6, STAT2, STAT5A, STAT6, STEAP3, STK10, STK39, STX11, SUCO, SUGCT, SUGP2, SULF2, SUSD1, SUSD6, SUV39H2, SWAP70, SYNE1, SYNGAP1, SYNJ2, SYPL1, SYTL1, SZT2, TAF1B, TAP1, TATDN2, TBC1D16, TBC1D2, TBC1D22A, TCF7, TCIRG1, TDRD3, TEAD3, TECPR1, TEF, TEKT4, TEKTIP1, TENM4, TERF1, TES, TFAM, TFCP2L1, TFEB, TFPI2, THOC7, THOP1, THRA, THSD4, THUMPD3, TIA1, TICAM1, TIMM9, TIMP3, TIPE1, TKT, TLE2, TLL1, TLL2, TLN1, TLR3, TMBIM1, TMC4, TMC6, TMCC2, TMCO4, TMED5, TMEM167A, TMEM170A, TMEM175, TMEM184B, TMEM213, TMEM229A, TMEM229B, TMEM259, TMEM263, TMEM33, TMEM63B, TMPO, TMPRSS6, TMSB10, TMSB15B, TNFAIP8, TNFRSF12A, TNFRSF1B, TNFSF14, TNIP1, TNK2, TNS1, TOGARAM2, TOM1L2, TOR3A, TP73, TPCN1, TPPP, TPRN, TRAF1, TRAF3, TRIB2, TRIM14, TRIM25, TRIM26, TRIM8, TRIOBP, TRIQK, TRMT10A, TRMT6, TRPV4, TSNAX, TSPAN11, TSPAN6, TSPAN9, TSPOAP1, TTC16, TTC21A, TTC34, TTLL10, TTLL6, TTLL9, TTN, TXLNA, TYK2, TYSND1, UBA6, UBE2B, UBE2D1, UBE2N, UBN1, URI1, USP19, USP43, USP54, UVSSA, VAC14, VASH1, VBP1, VCAN, VLDLR, VNN2, VPS26A, VSIR, VWA3A, WDFY4, WDR31, WDR38, WDR81, WDR89, WFS1, WHAMM, WIPF3, WNK2, WNT5A, WNT9A, WWC1, XDH, XIRP1, XPC, XPOT, XRRA1, XYLT1, YIPF2, ZBED5, ZBP1, ZBTB10, ZBTB40, ZCCHC10, ZDHHC1, ZDHHC11, ZDHHC2, ZDHHC8, ZER1, ZFP1, ZFP36, ZFP92, ZHX3, ZMYM1, ZMYM5, ZNF146, ZNF185, ZNF189, ZNF205, ZNF239, ZNF26, ZNF280B, ZNF280C, ZNF280D, ZNF282, ZNF286A, ZNF300, ZNF333, ZNF341, ZNF354A, ZNF354C, ZNF367, ZNF385A, ZNF420, ZNF507, ZNF512B, ZNF529, ZNF654, ZNF697, ZNF699, ZNF709, ZNF710, ZNF711, ZNF713, ZNF746, ZNF750, ZNF770, ZNF777, ZNF780A, ZNRF1, ZRANB2, ZSCAN12, ZSWIM8

Column: 41598_2022_19958_MOESM1_ESM.xlsx-4_All_RNAs_P13vsP10_FDR_5-Eca_Gene_symbol
Caption: identified RNAs and read counts for each RNA class are provided in Supplementary data **S1**  Supplementary Information 1
Genes (94): ABCC1, ABHD14A, ALDOB, AMN, ANO7, AQP1, ARHGEF15, ARL4C, ATP6V0A4, BTBD3, C2CD4B, CASK, CD200, CD55, CDCA4, CDCA7, CHD5, CHGA, CITED1, CKS2, CTH, CTNS, CXCL8, CYP26A1, DEGS1, DST, DUSP4, EGF, FADS1, FADS2, FAM167A, FAM229A, FAM81A, FGF12, FGF9, FREM1, FXYD4, FXYD5, GJB4, GPR153, GPR68, GRXCR2, GULP1, HCAR2, HPGD, IER3, IFI6, IGFBP3, ITPR1, KCNN2, KLHL14, KRT78, LENEP, LRAT, LY6G6C, MME, MMP26, NDP, NOS3, NR4A3, NRM, OGDHL, PECR, PLCE1, PLIN2, PPP1R14C, PROK2, PRSS23, PVALB, RAI14, RBP4, S100A4, SEMA3G, SHC3, SIDT1, SLC22A3, SLC29A4, SLC2A1, SLC36A2, SLC50A1, SLC9A4, STOM, SUMF1, TIMP3, TLL1, TM7SF3, TMEM213, TMPRSS6, TNFRSF11A, TNFRSF12A, TRPV3, WNT7B, ZBTB10, ZC3H12D

Column: 41598_2022_19958_MOESM1_ESM.xlsx-4_All_RNAs_P13vsP10_FDR_5-Hsa_Gene_symbol
Caption: identified RNAs and read counts for each RNA class are provided in Supplementary data **S1**  Supplementary Information 1
Genes (103): ABCC1, ABHD14A, AKR1C1, ALDOB, AMN, ANO7, ANXA8, AOX1, AQP1, ARHGEF15, ARL4C, ATP6V0A4, BTBD3, C2CD4B, CASK, CD200, CD55, CDCA4, CDCA7, CHD5, CHGA, CITED1, CKMT1A, CKS2, CTH, CTNS, CXCL8, CYP26A1, DEGS1, DST, DUSP4, EGF, FADS1, FADS2, FAM167A, FAM229A, FAM81A, FGF12, FGF9, FREM1, FXYD4, FXYD5, GJB4, GPR153, GPR68, GRXCR2, GSDMC, GULP1, HCAR2, HPGD, IER3, IFI6, IGFBP3, ITPR1, KBTBD11, KCNN2, KLHL14, KRT78, LENEP, LRAT, LY6G6C, MME, MMP26, NDP, NOS3, NR4A3, NRM, OGDHL, PCTP, PECR, PLCE1, PLIN2, PPP1R14C, PRMT2IP, PROK2, PRSS23, PVALB, RAI14, RBP4, S100A4, SEMA3G, SERPINA1, SHC3, SIDT1, SLC22A3, SLC29A4, SLC2A1, SLC36A2, SLC50A1, SLC9A4, STOM, SUMF1, TIMP3, TLL1, TM7SF3, TMEM213, TMPRSS6, TNFRSF11A, TNFRSF12A, TRPV3, WNT7B, ZBTB10, ZC3H12D

Column: 41598_2022_19958_MOESM1_ESM.xlsx-5_All_RNAs_P13vsC13_FDR_5-Eca_Gene_symbol
Caption: identified RNAs and read counts for each RNA class are provided in Supplementary data **S1**  Supplementary Information 1
Genes (137): ABCC1, ACKR4, ADAMTS1, ADAMTSL1, ADSS1, AHNAK2, ANGPTL2, ANO7, AOPEP, AOX1, AP2A1, ARL4C, ASCC2, ASPH, ATP10B, BBOX1, BRIP1, CACNG4, CAV1, CD55, CDH23, CFAP53, CHD5, COL5A2, COQ8A, CP, CRACDL, CTNS, CTSE, CXCR4, DCHS1, DLL4, DNAJB13, DOCK8, DTX1, DUSP4, DVL1, EGLN3, EGR2, EPHB4, ETV5, FANCM, FAP, FBLIM1, FGF7, FGF9, FOSL2, FRAS1, FXYD5, FZD8, GALNT5, GJB3, GJB4, GPNMB, GPR153, GPR68, GPRIN3, GRK5, H4C1, HERC6, HRCT1, HSPB8, HUNK, IGFBP7, IRF7, KCNK2, KCNN2, LAMB1, LHFPL2, LIF, LRG1, LTBP1, LY6G6C, MACIR, MAGEE2, MDK, MEX3A, MICAL2, MUC5B, MYO3B, NEDD9, NFIL3, NR2F2, NR4A1, NR4A2, NR4A3, NT5C1A, PC, PDE3A, PDGFC, PHGDH, PKP1, PLA2G4A, PROK2, PRR18, PTGS2, PTPRD, PVALB, PXDN, RAB11FIP5, RAB3B, RAI14, RCN2, RFLNA, RFLNB, RGMB, RGS9BP, RND1, S100G, SERPINB11, SHF, SHISA2, SLC29A4, SLC36A2, SLC46A2, SPRY2, SRD5A1, STC2, STEAP3, STMN1, SYNJ2, TFPI2, TIMP1, TIMP3, TM7SF3, TMEM229A, TMEM229B, TMPRSS4, TMT1A, TRIM29, TRPV3, VCAN, VSIR, WFS1, WNT7B, XIRP1, ZC3H12D
